Source: Rummagene, which extracts columns of genes from supplementary tables. Genes are given as human symbols even where the study used another organism, and not in the table's order.

Genes (55): EMX2, HMX1, DAPL1, C1R, LHX2, SLC7A5, HAPLN1, TAFA5, DNAJC15, MYL1, LEPR, COL1A1, TYR, SSPN, MYL9, PCDHB5, CHAC1, EMX1, KCTD12, IGFBP3, MYL11, TTYH1, MATN4, TBR1, TNNI1, MTHFD2, IGF1, NR2E1, LUM, RORB, HES5, ALDH1A3, RAX, KLHL41, ELN, S100A6, ECRG4, POU4F2, SHMT2, DMRTA2, OGN, DPP6, ONECUT3, COL1A2, ATOH7, CNTN4, PRRX1, ACTC1, CKB, ARX, NEXN, DCN, C1S, PMEL, SIX3
Column: fcell-10-878311.nxml--ID
Caption: 4 PPAR signalling pathway (for adipogenesis), and 5) PI3K-Akt signalling pathway (for cardiac fibrosis (**Table 5**)  List of genes identified for the selected KEGG pathways from Table 4, based on the upregulated DEGs in DMD-COsGeneFABP4OLR1ACSL5CYP4A22FABP1APOA1APOC3APOA5PPARGSLC27A6CYP4A11FABP3PCK1LPLACOX2PLTPACADLCD36EHHADHIBSPITGB3COL1A1COL1A2COL6A5COL4A4VTNITGA11COL6A3LAMA4THBS2THBS1COL2A1ITGA8ITGA4COL6A2LAMB1COL9A1COL4A3ITGA10FN1COL9A3ITGA1ITGA9LAMA2COL6A6COL4A1LAMA3ITGA3TNCCD44HSPG2SV2BCOL4A2ITGA5

Genes (57): COL9A3, ITGA8, CACNA1C, FN1, ITGA5, IGF1, THBS1, COL4A4, COL1A1, ITGB3, FGF23, TLR2, TNNT2, FGF7, AGT, IL6R, TTN, MYBPC3, IGF2, COL6A5, ITGA11, ACTC1, LAMA2, EREG, LAMA4, GNG10, ITGA3, COL1A2, FGF10, RYR2, LMNA, SGCD, TNNC1, IBSP, CACNB2, TPM2, ITGA10, THBS2, ITGA9, NOS3, CACNA1S, COL9A1, FLT1, COL4A3, ITGA4, HGF, COL2A1, COL6A2, CHRM2, G6PC1, EFNA2, ITGA1, LAMB1, TPM1, VTN, TGFB3, COL6A3
Column: fcell-10-878311.nxml--Hypertrophic_cardiomyopathy_HCM_or_Dilated_cardiomyopathy

Genes (51): ITGA11, FGF5, CACNA1C, PDGFRB, PKP2, PCK1, GNB4, AREG, LAMA2, LPAR3, CACNA1S, RYR2, PIK3AP1, ITGA10, CDKN1A, ANGPT2, ITGB3, PIK3CG, CREB3L1, PDGFD, OSMR, VEGFC, LMNA, ACTN2, PDGFB, CCND2, TEK, CACNB2, ITGA9, ITGA3, ITGA1, SGCD, PDGFA, FGFR4, KITLG, TNC, JAK3, THBS4, IL4R, ITGA5, ITGA4, COL4A1, FGF1, FGFR2, NTF3, ITGA8, ERBB4, COL6A6, CTNNA3, LAMA3, COL4A2
Column: fcell-10-878311.nxml--Unnamed_4

Genes (54): ITGA1, THBS2, FABP4, ACSL5, SV2B, LAMA3, FN1, SLC27A6, APOA5, PCK1, COL9A3, THBS1, COL1A1, ACADL, CD44, COL6A6, PLTP, ITGA4, ITGA9, FABP1, ITGA8, APOA1, COL4A1, FABP3, EHHADH, OLR1, LAMA2, LPL, LAMB1, CYP4A22, ITGA5, COL9A1, COL4A4, ITGB3, COL6A5, ACOX2, COL1A2, COL4A2, TNC, IBSP, PPARG, COL6A3, LAMA4, COL4A3, ITGA10, APOC3, ITGA3, HSPG2, COL6A2, CYP4A11, ITGA11, COL2A1, CD36, VTN
Column: fcell-10-878311.nxml--Unnamed_8

Paper: PMC9403515
